Paper: PMC8377513
Source: Rummagene, which extracts columns of genes from supplementary tables. Genes are given as human symbols even where the study used another organism, and not in the table's order.

Column: nat.2020.0919.nxml--Target
Caption: 4.5 μL of cDNA was added to 0.5 μL of respective target transcript probe (**Table 3**)  Reverse Transcription–Quantitative Polymerase Chain Reaction Primer and Probe Designs for Messenger RNA Knockdown AssessmentALAS1AATHAO1TMPRSS6F9
Genes (5): ALAS1, SERPINA1, TMPRSS6, HAO1, F9
